Paper: PMC3540745
Source: Rummagene, which extracts columns of genes from supplementary tables. Genes are given as human symbols even where the study used another organism, and not in the table's order.

Column: v1.xml-Table_2-Neurological_level_of_injury
Genes (10): C4A C5 C6 C7 CD1A CD2 CD4 CD6 CYRIB SLC25A5
